Paper: PMC12365053
Gene lists read by software from the paper's tables and supplementary files (Rummagene). Names were converted to human gene symbols, whatever the organism studied; row order is not kept.

Column: 41598_2025_14139_MOESM1_ESM.docx-4-GENES
Genes (135): ACTN2, ACVR2A, ADGB, AKAP10, ALCAM, AOX1, ARHGEF28, ATRN, ATRNL1, BACH2, BLNK, BMPR2, BTNL2, CALU, CAMKMT, CDK14, CDKAL1, CEP83, CEPT1, CFAP20DC, CFAP54, CNIH3, CNTN4, COL15A1, COL28A1, CPAMD8, CPM, CPNE4, CSPP1, CSRNP3, CTNNA1, CTNNA3, DNAH14, DNAJC12, DPP10, ENTHD1, ENTPD4, EPHA3, EPHB1, ESR1, EYA3, FAM171B, FAT4, FMN1, FSTL1, GALNT13, GFRAL, GIMAP5, GPR158, GRIK1, GRM7, HBP1, HHAT, HMCN1, HMGA2, IGF1R, IGF2BP2, IGSF10, IYD, KATNIP, KCNAB1, KCNH1, KCNIP4, KCNMA1, KCNS1, KHDRBS2, KIAA1217, KLHL14, LDLRAD4, LRRC4C, MACROD2, MARCHF10, MCC, MCPH1, MED17, MEGF10, METTL24, MGAT4C, MGAT5, MME, MTUS2, MYCBP2, NAF1, NBEA, NCKAP5, NDUFAF2, NLGN1, NLN, NOX4, NRCAM, NUP210L, OXCT1, PCCA, PCSK6, PDE5A, PGBD1, PIGN, PIK3C2G, PIK3R1, PILRA, PLCB1, PLD1, PPFIBP1, PPM1H, RANBP17, RAP1A, RAPGEF6, RNF38, ROPN1L, RPTOR, SCUBE2, SEMA5A, SEPTIN14, SGCD, SH2D5, SIDT1, SLC22A11, SLMAP, SMURF2, SNX31, STX8, STXBP6, SYCP1, SYNDIG1, TAFA2, TBC1D5, TMEM156, TNIP3, TPST1, TRAT1, UNC5D, WDFY3, WSCD2, XYLT1, ZRANB3

Column: 41598_2025_14139_MOESM1_ESM.docx-9-Gene
Genes (124): ADAMTS2, ADGRF5, AHR, ALCAM, ALDH4A1, ANK3, AOX1, ATF1, ATF2, ATP6V0D2, BACH2, BCL2L1, BLM, BLNK, BMP7, BMPR1A, BNIP3, CA2, CD2AP, CDKAL1, COL15A1, CTNNA1, CYP11A1, DEFB1, DHX36, DKK1, EGLN1, ESR1, ETS2, FAM135A, FANCI, FAT4, FCAR, FSHR, FSTL1, FURIN, GABPB1, GALK2, GATA2, GDNF, GNAS, GPD1, GPD1L, GRB14, GRP, HBP1, HCK, HDC, HJV, HLF, HMCN1, HMGA2, HSP90AB1, IGF1R, IL7R, ING1, INPP5A, IRS2, JUN, KCNH1, KCNMA1, LAIR1, LIFR, LMAN1, MAPK8, MC4R, MORC3, MYSM1, NFE2L2, NFKBIE, NIPBL, NLRP2, NOX4, NR1D2, NRXN1, OMA1, OSMR, OTUD3, PAK1, PCCA, PCK1, PIAS3, PIK3R1, PILRA, PLA2G2A, PLA2G7, PLD1, PML, PPP6R1, PRKAA1, PRKAB2, PRKRA, PRLR, PSTPIP1, PTEN, RAD54B, RARB, RICTOR, RPTOR, RUVBL1, SEC61A1, SESN3, SIGLEC10, SIN3A, SKP2, SLC11A2, SLC1A3, SLC27A2, SMURF2, SP110, SREBF2, SYK, TAB2, TGFBR2, THRB, TMEM67, TNFSF13B, TNIP3, TRIB2, TXNIP, WDFY3, XRCC6, XYLT1, ZC3H12D
